Gene lists read by software from the paper's tables and supplementary files (Rummagene). Names were converted to human gene symbols, whatever the organism studied; row order is not kept.

Genes (30): IKBKG RPL17 PSAP DHRS1 UQCRQ CPEB2 IL2RB TMPRSS11D GDA ANAPC1 MFNG ZFHX3 MAP1LC3B CDC42EP1 RHBDF1 CRY1 BRCA2 BCL9 TENT2 FXN KLF2 IFI30 NOMO1 CNOT6 TBL1XR1 IFIH1 DNAJC5 TENT5A ACYP1 HP1BP3
Column: NIHMS864886-supplement-5.xlsx-Sheet1-Unnamed_128

Genes (26): DUSP1 MRPL12 SLC12A4 CDC42EP4 ILK ATRX SGCE HSPD1 RAB6B IRF8 SPCS1 RASGRP2 ITGA2B TNIK DOCK2 CSF1R EIF4A1 PTRH2 IL10RB PARK7 CREB3 FTSJ3 HMGN5 DUSP6 BCL9L LMO7
Column: NIHMS864886-supplement-5.xlsx-Sheet1-Unnamed_129

Genes (29): SRSF10 TNC DOCK5 TMED1 VKORC1L1 RNF19A TRIM23 BEX1 P2RX5 EPS8L1 HLF ACOX1 CD93 DUSP6 KHK B4GALT7 ADAM11 FLOT1 LIMD2 CDC45 CKS2 CRISPLD2 SESN3 EPS15 EVL CCAR2 ITGAM NUDT19 HIPK1
Column: NIHMS864886-supplement-5.xlsx-Sheet1-Unnamed_130

Genes (27): INPPL1 SLC22A3 NUDT19 POLE FZD6 DOCK8 CRISPLD2 IFI44L ZYX WDR36 CEBPD HPGD STK17B KRT4 FZD7 BHLHE40 DUSP6 HOOK1 PPP1CB CUBN PSEN2 ALDH2 CDC6 GNL3 ART4 TRIM33 PCLAF
Column: NIHMS864886-supplement-5.xlsx-Sheet1-Unnamed_131

Genes (26): VPS26C ARHGDIA TMEM37 CSF1R AGK PCYOX1L ERO1A NUDT3 ZNF33B PPARGC1B TSPAN5 E2F8 ANXA4 TNIK NF1 TOP1 CEBPD RASSF1 PLCL2 PRPF31 CDC7 BPGM CLTC KRT6C ABHD6 DUSP6
Column: NIHMS864886-supplement-5.xlsx-Sheet1-Unnamed_132

Genes (30): KIF18B TOR1A KRT8 GIGYF2 TMEM176B SSR2 GADD45G BIRC2 PLP2 PILRA KLF6 PLIN2 MYO15B IPO8 GLIPR1 CFL2 SBNO1 IFIT3 CHCHD4 FLNA NUF2 ABCD3 LAMP2 TSPAN9 RNF149 BIRC5 UBIAD1 NUDT5 MTFR2 CSF1R
Column: NIHMS864886-supplement-5.xlsx-Sheet1-Unnamed_133

Genes (30): PDS5A DUSP22 FKBP1B BAZ2B CORO1B RSRC2 CHD5 HEPH KLHDC4 GADD45GIP1 MAP3K6 CSF1R TYROBP KLF6 KIF20A LARP4 LTB FCGR1A HOXA5 CNOT6 GAR1 SLC22A3 CAMK2N1 ZNF14 BIRC3 ZNF286A OCRL UBR2 CDCA2 CD44
Column: NIHMS864886-supplement-5.xlsx-Sheet1-Unnamed_134

Genes (28): KIFC1 PFKP ORC2 RAB4A CYB5A CSK CD72 PCOLCE2 XRN2 POLR2A G0S2 ALCAM PLK3 LILRB2 MTIF2 GART CDCA3 CCNA2 B3GALNT2 CCNL1 BPTF IPO4 FKBP3 EHD1 UBR4 EML4 CRELD2 LARP4B
Column: NIHMS864886-supplement-5.xlsx-Sheet1-Unnamed_135

Genes (29): UBE2D3 YOD1 BFSP2 S100A6 CDCA5 LARP7 P3H3 HCK CSNK1G1 KLK6 SBF1 NDUFA2 UNC5B PHB1 AQR RCE1 SSR4 ZBED2 PA2G4 EBI3 TIGD5 GJA1 KANK2 MYD88 FDPS ABHD4 PIGR BRI3 USO1
Column: NIHMS864886-supplement-5.xlsx-Sheet1-Unnamed_136

Genes (31): RETREG1 RANGAP1 TXNDC11 MOGS FCHO1 ZFPM1 HAL MICU2 ARMC8 IL15RA CDCA7 RCN2 GOLGA8B SNRPB2 TLR2 LAMA4 EIF4G3 MYCBP2 BTC CTDSP2 LIN28A PCBD2 GLO1 CXXC5 ELOVL5 VEGFB SLC12A8 PPIB FOS TUSC2 PRKAG2
Column: NIHMS864886-supplement-5.xlsx-Sheet1-Unnamed_137

Genes (23): PSIP1 APOE MAPK1 LARP7 ATP6V0E1 ELMO1 VPS13A HERPUD1 PIM1 SESN1 UNG BTG3 HNRNPAB DBI MEGF9 MTERF2 PHYH DTL PLAAT4 PDCD2 TLR8 CTSB CDCA8
Column: NIHMS864886-supplement-5.xlsx-Sheet1-Unnamed_138

Genes (30): ASGR2 CCT2 EML5 FAM3C S100A8 CDH24 FBP1 HADH MRTO4 PDE6D KLF5 ATP7A LRPPRC BIRC3 FABP5 COQ3 COPA DDHD1 CDCA7 EIF5 USP47 PTPRCAP RBM6 HECA LETM1 PILRB WDFY3 CYBB GRWD1 KRTAP2-4
Column: NIHMS864886-supplement-5.xlsx-Sheet1-Unnamed_139

Genes (28): NDUFV1 PTPRC XK DCUN1D1 IPO11 REPIN1 TNFAIP2 WDR73 KPNA2 TEX2 CYBB UTP14A CDK7 PEBP1 NCKIPSD MCM5 GSPT1 P4HB PTPN22 LGALS1 LARP4B C1R ENTPD1 CCND2 PTPRO SFN ABCA1 ALDOC
Column: NIHMS864886-supplement-5.xlsx-Sheet1-Unnamed_140

Genes (27): VCPKMT ETS1 TFPI2 NUP214 UTP14C ZNF195 PDIA3 GLUL RCC1 CDKL5 GALNT7 ZBED4 MRPL19 SEC24A BCL11A FRYL TAF1D CYBB GTF2H4 PEBP1 COL4A2 GATA2 PTX3 RAB2A LGALS2 TIPE3 AP1M2
Column: NIHMS864886-supplement-5.xlsx-Sheet1-Unnamed_141

Genes (30): LGALS3 HECTD1 CASP8AP2 GUK1 CPS1 CYLD MAN2A1 AHSP ETS2 RNF138 RPN1 ZNF823 PHKB TNFRSF10B ICAM1 CDKN1B PRMT2 UTP14A ZC3H7B CDC16 ACADS SMPDL3A TNIP1 SCPEP1 PTGS2 HSD17B8 USP8 ATAD2 ATP2B1 MRPL21
Column: NIHMS864886-supplement-5.xlsx-Sheet1-Unnamed_142

Genes (25): EVI2A ZCCHC4 LRRC40 NDUFB7 POLR2H FAT1 NBEAL2 UBE2E2 BRD1 IDE ZNF506 UAP1 PHKB MRPL23 FOS AKAP7 SERPINI1 H2AC25 MXI1 TNFRSF14 PLK4 CDCA8 PDCD4 CDKN2C LIG1
Column: NIHMS864886-supplement-5.xlsx-Sheet1-Unnamed_143

Genes (27): TRAF3IP2 PPP1R14B LILRA2 POLR3K ACOT9 IMPDH2 MFNG EVI5 MRPL38 H2BC5 RSAD2 LSG1 PPP4R3B SLF1 PHGDH CD48 GZMB MALL ESD CHD7 ADGRB2 NCF4 CDKN2D ZFP36L1 PDCD4 CAVIN3 RNF130
Column: NIHMS864886-supplement-5.xlsx-Sheet1-Unnamed_144

Genes (28): CENPB SBDS PPAT NPL ICA1 RCN2 IFIT1 HEY1 AKTIP ZNF614 SLC10A2 IDH1 FCHSD1 HMGN3 MRPL48 LILRA6 IRAK1BP1 UBA7 RGS2 SCFD1 HARS1 TREML2 CDKN3 TIAM1 ZMYM5 HSP90B1 CUBN AHSG
Column: NIHMS864886-supplement-5.xlsx-Sheet1-Unnamed_145

Genes (25): SLC35E2B FLOT1 ACOT1 TOP2A TRIM9 MRPL16 CDK8 CDR2 WDR74 HSP90AA1 NETO2 HDGF FRMD6 HINT1 C1QL1 RAB31 STAM ARL13B RBPMS NUMB SMTN MRPS10 CDKN1A EGR1 TNFRSF13B
Column: NIHMS864886-supplement-5.xlsx-Sheet1-Unnamed_146

Genes (24): PSMF1 FMO5 TSPAN6 PPP1R3E TUBAL3 DCBLD2 HNRNPA2B1 INTS2 PHB1 BTBD8 FLVCR1 EVI2A MEAK7 SLC9A1 FABP5 LILRB1 MRPS30 EIF4H TVP23B ZNF264 TLCD3A RECK PIGP CENPA
Column: NIHMS864886-supplement-5.xlsx-Sheet1-Unnamed_147

Genes (22): DUSP5 MRPS31 THAP12 SENP6 MTM1 LILRB4 FOSB CENPE ANXA5 PCCB PTPRD LY86 GLB1L THSD1 HS6ST3 ARF4 ABCG1 COL8A2 VAV3 SOBP FASTKD2 HSPE1
Column: NIHMS864886-supplement-5.xlsx-Sheet1-Unnamed_148

Genes (23): MEF2A DDI2 LSM14A SLC40A1 BCL2 TUBA8 MRPS35 FOXP1 GLS P2RY13 PNMA2 ZNF236 ANXA3 DAW1 LINS1 PARP3 UCHL5 ARHGAP12 CENPF FCGR2B PXMP2 PSME3 THAP7
Column: NIHMS864886-supplement-5.xlsx-Sheet1-Unnamed_149

Genes (29): COQ8A HSPD1 IRF6 PKIB PTPRS FGL2 RBM15 MRPS5 CEBPA CYB5A JUNB SLC19A1 ACAP3 NSD2 HK2 C1QTNF12 SRM GSTZ1 PHF10 SERPINB4 LAT PYGL LY75 LMNB1 FBXO5 FRMD4B STXBP2 HAT1 RBM4B
Column: NIHMS864886-supplement-5.xlsx-Sheet1-Unnamed_150

Genes (27): CD1C ALS2CL HEXA PUM2 KIF2C DLD EPSTI1 GNPTAB STXBP4 PRPF40A HSPE1 PTTG1 CACNA1A CXCL2 CTNNB1 RAD54B MYBBP1A NFYA LRP2 STK4 MEIS1 CEP55 SLC14A1 SHKBP1 IL17RB STAT4 DGAT2
Column: NIHMS864886-supplement-5.xlsx-Sheet1-Unnamed_151

Genes (29): CACNA2D2 TENT5C ICAM4 SMC4 LRRC49 CXCL16 PRKCQ S100A12 FUBP1 DNAJB14 YWHAB PEBP1 STMN3 PXMP2 PCOLCE2 NAT10 KCTD3 PHLDA2 SCPEP1 ZNF655 PRKRIP1 DDI2 ALAS1 PPCDC CASK HBP1 XPO1 FXYD2 TMEM131
Column: NIHMS864886-supplement-5.xlsx-Sheet1-Unnamed_152

Genes (27): ZNF683 NPC1 BCOR IGSF8 CALCRL RAD1 ICAM4 APOO NCLN GAB3 GNAI3 PILRA SOCS1 CFLAR TCF12 PRDX5 HIGD1C RECQL RCL1 TAGAP MSRB1 NCBP1 IREB2 DNAAF1 IGDCC4 CCNJL MFNG
Column: NIHMS864886-supplement-5.xlsx-Sheet1-Unnamed_153

Genes (28): ITGB7 CDKN1C EDRF1 HBA1 ATP13A3 MLLT3 GDI1 PPIC ZMYND8 UBL4A CAMK1D VASN IL1A PARL ITPR2 IL33R TAOK3 CST3 RBM14 CXCR4 FARSB MICAL1 ZBTB20 CHAF1A PARP1 LILRA2 ASH1L CRLF3
Column: NIHMS864886-supplement-5.xlsx-Sheet1-Unnamed_154

Genes (27): NLRC5 ADCY3 CENPF PTPRE CAMK2D NQO2 UBE2K ZAP70 RAB26 LYZ IL13RA1 CTSH PRKD2 RBM14 PCBP1 GMFG GNG12 SPATA13 LMO2 XPO5 KARS1 SCCPDH SNX5 EIF2S2 PTHLH CHAF1B MDFIC
Column: NIHMS864886-supplement-5.xlsx-Sheet1-Unnamed_155

Genes (24): MYL6 GRAMD2B SPTBN1 TET2 MTMR11 NEK7 NDC80 FPR1 GMIP MAFB PHAX LSG1 NR2F6 DOCK7 PDIA6 PNISR IL6 ABCB10 RFC4 ZNF180 TNFRSF10B CAMK2G CHEK2 FKBP9
Column: NIHMS864886-supplement-5.xlsx-Sheet1-Unnamed_156

Genes (27): ERO1A DEFA4 ESCO1 CAMKK1 GLIPR1 IGLL1 LAP3 GADD45B POLRMT TSPAN2 ABCB10 CD163 CSGALNACT1 TTC3 ARAP3 FECH LIN7B CGN RPS27L GCKR ICAM1 MAGEF1 VEGFA AHCTF1 SNRPE GNPDA2 ANTXR2
Column: NIHMS864886-supplement-5.xlsx-Sheet1-Unnamed_157

Genes (25): CIITA CCNC TMEM176A POLA1 ARHGAP9 FRAT1 CSF1R UBFD1 MAPK13 TLE1 NDC1 PPP1CA SBNO1 TRIM37 GPX3 DOCK7 OSBP2 COX7C NUDT22 VEGFA GNS PADI2 CAMSAP1 RRP15 FYN
Column: NIHMS864886-supplement-5.xlsx-Sheet1-Unnamed_158

Genes (25): HELLS MEGF6 PTCD1 TM6SF1 HMGB2 GPD2 USP18 UGDH IL2RG CLIC4 LYAR FBXO9 CIT RRS1 TINF2 NCAM1 NR1D2 LCK SKIC8 PROS1 TREM1 CAPG OPTN CLIC5 CHRDL1
Column: NIHMS864886-supplement-5.xlsx-Sheet1-Unnamed_159

Genes (26): MND1 LGALS8 GPSM3 DNMBP IL18R1 CREB5 TBL1XR1 MELK CISH UBE2G1 CKAP2 ZNF200 CASP1 IGL RSBN1 RALGPS2 CAPN5 PUM1 UBL3 RAI14 BMAL2 ABCA7 EPB41L4B GABPB2 MIF CD1D
Column: NIHMS864886-supplement-5.xlsx-Sheet1-Unnamed_160

Genes (25): MINPP1 CKAP5 MKRN2 CHD7 ANXA1 TAL1 STK24 HEXA C5AR1 ANKRD13C MPC1 GDI1 PHACTR2 PLAUR ERP29 SLC35F5 CDC20 RRAGD SLC2A8 CAPNS1 ATP8B4 C2orf42 PURB GRINA RWDD4
Column: NIHMS864886-supplement-5.xlsx-Sheet1-Unnamed_161

Genes (26): SEPHS1 GSN ANXA4 LAMTOR2 RUNX1 CREBL2 MMD RALY EIF5A2 NBEAL2 UBR5 ATP2A3 CASP12 HMG20A DONSON CCT3 PELI1 CUEDC2 CLEC5A MED23 MON1A SCARB2 MMP9 APRT CKS1B CTSH
Column: NIHMS864886-supplement-5.xlsx-Sheet1-Unnamed_162

Genes (28): DNASE2 ZFP36 MNS1 GSTK1 MAOA WIZ SLC35B1 MYEF2 REV1 RUNX1 SERBP1 SBK1 DHX9 CSAD EPS8 ME3 RAB28 TENT5A ATP6V1C1 TMCC2 RBM28 CKS2 PDE6C MNDA CASP4 PTPRE PTPRCAP DEPDC7
Column: NIHMS864886-supplement-5.xlsx-Sheet1-Unnamed_163

Genes (24): SEC24D MAN1A2 RPL17 MYCT1 CKS1B NEFL EXOSC9 GPATCH4 NUP153 DEK CLSPN MRPL38 C16orf78 NFIB SERF1A LETM1 JMJD1C MATR3 CAV2 MOGS CRISPLD1 PNKP ENO1 EPSTI1
Column: NIHMS864886-supplement-5.xlsx-Sheet1-Unnamed_164

Genes (23): MOSPD3 TMEM50B GKAP1 ASGR2 SRSF10 CBFA2T2 ASH1L CNIH4 VEGFA ADGRE1 SLC39A3 EPSTI1 H1-0 SFXN1 STOM MRPL47 GDPD3 TGS1 LINS1 UTP4 RPL18A SHTN1 FRMD4B
Column: NIHMS864886-supplement-5.xlsx-Sheet1-Unnamed_165

Genes (23): CARNMT1 NDUFS3 CBY1 CD151 CROT OLFM4 EVI2A PHLDA2 ITSN1 GIMAP5 ELP3 SLC27A3 CDC45 SFXN1 PLAC8 CCDC102A MRPL50 ADGRG7 PTHLH ZNF26 MRC2 CNN2 DRAM2
Column: NIHMS864886-supplement-5.xlsx-Sheet1-Unnamed_166

Genes (24): MDM4 CEP112 PLAUR LAT FAM168A SFXN4 KCTD12 FDFT1 SPATA13 RPL26L1 MRPS18B GANAB ZNF236 GPR65 MYBBP1A COL7A1 RPE SC5D TYROBP MS4A3 TRIP11 HCFC1R1 PSME4 MCM2
Column: NIHMS864886-supplement-5.xlsx-Sheet1-Unnamed_167

Genes (25): COQ6 RPL5 AEBP2 ZCCHC10 PNPT1 ELK3 CTSG H3C4 CCDC91 MS4A4A NPM1 RNF170 PPP3R1 MAN2B1 FKBP15 HCLS1 SLC2A6 MTUS1 KCTD15 MRPS5 CDC14A SLC16A1 VPS13C COPG2 RAPSN
Column: NIHMS864886-supplement-5.xlsx-Sheet1-Unnamed_168

Genes (27): PTGER4 DDI2 CCL27 ALDH1B1 SSR4 CTSC UBE2D3 ZNF222 IL31RA IL15 MTHFD1 EXOC2 RPL6 CPNE8 SGK3 GEMIN5 PTPN6 EPHB6 SLC25A37 MS4A6A ABCA1 VEGFA IGSF6 SORT1 SAV1 FKBP15 KCTD15
Column: NIHMS864886-supplement-5.xlsx-Sheet1-Unnamed_169

Genes (25): SGPP1 DAPK2 RSRC1 COG6 ZFP1 SSR2 TAF1D RICTOR LST1 MYC ALOX5AP CRK TAPBP RFC4 UBALD1 NDUFS1 RPUSD3 FKBP4 CCL4 NCAPG TUBA4A SLC35A1 MTF1 RRAS TSPO
Column: NIHMS864886-supplement-5.xlsx-Sheet1-Unnamed_170

Genes (25): SERPINB1 MAFB HNF4A SDHB RNF213 SYVN1 GCA FPR1 PLXNB2 INSL3 SMYD2 KLF6 PTP4A1 ANKMY2 ATAD2 KMO CXXC5 CLEC4D NCBP2 PGLS LUC7L3 VAMP5 CCNL2 TMEM53 RPUSD4
Column: NIHMS864886-supplement-5.xlsx-Sheet1-Unnamed_171

Genes (25): SNRPA1 TOP2B CYLD KIF5B ETS1 ZNF703 MRPL28 ZNF275 RSL1D1 KPNA2 TIAM1 KPNA3 CRYBA1 NDUFAF1 B3GALNT2 VEGFA PKIB CSF3R KLF10 HNRNPA2B1 CFP COQ8A FTH1 NCF2 TOR1AIP1
Column: NIHMS864886-supplement-5.xlsx-Sheet1-Unnamed_172

Genes (24): SERBP1 NDUFV1 CD24 GMIP SCARB2 CXCR4 F11R CD86 FYB1 NDRG2 PAPLN KCTD12 LILRA3 PSMD2 DDX46 RB1CC1 EYA2 HOXA10 DHX8 ERP44 SSBP3 LHFPL2 NETO2 RAB8A
Column: NIHMS864886-supplement-5.xlsx-Sheet1-Unnamed_173

Genes (24): CRISPLD2 CD27 SORL1 LMBRD1 ATP2B1 LBP PAK1 FYB1 HOXA3 ST13 SINHCAF NMNAT3 IRF7 CTCF ZCCHC8 TBXAS1 PTGER4 FBH1 DCLRE1B SRSF1 PHKB ERBB3 ADM RGS14
Column: NIHMS864886-supplement-5.xlsx-Sheet1-Unnamed_174

Genes (23): DUSP22 MLH1 HOXA5 SCAMP3 NHP2 UGCG STRBP NIPAL3 C2CD5 CTNNA1 TMEM41B IL33R SLC7A7 PRKCSH SRSF3 CXXC5 C12orf60 SCLT1 CD274 NMB UBR4 CPNE3 FYB1
Column: NIHMS864886-supplement-5.xlsx-Sheet1-Unnamed_175

Genes (25): ZNF461 EPHX2 MYCBP FCHSD1 NPAS3 FYCO1 SH3BGR PLAGL1 CSGALNACT2 STRBP CTNND1 CKAP4 HOXA9 NOLC1 SSR2 CD2AP REXO2 SRSF4 MTDH TIMELESS ANKH ADGRB2 LAPTM4B KRAS LPAR6
Column: NIHMS864886-supplement-5.xlsx-Sheet1-Unnamed_176

Genes (25): CXCL14 PLXNA2 TBC1D14 HPCAL1 USPL1 SUCLG1 SESTD1 NR4A1 EHD4 NPM3 PLXDC2 SAXO6 DYM CD44 ATR MYLIP ARHGAP5 MKNK1 CALM1 CSAD APP KLRG1 SRSF6 LHCGR GCNT2
Column: NIHMS864886-supplement-5.xlsx-Sheet1-Unnamed_177

Genes (24): TGFBR2 IGF2R TRIM22 SUCLG2 CYB5R2 NLGN1 MECR ARRDC3 TSHZ1 TXNDC11 GDI2 CD48 YES1 SRSF7 AIFM1 CD72 TSLP SLC16A7 SH3BGRL3 CAMK2G NUSAP1 LILRB1 VEZT KDM5B
Column: NIHMS864886-supplement-5.xlsx-Sheet1-Unnamed_178

Genes (23): TNPO3 PLA2G7 ONECUT2 TSHZ1 RRP1 CALR ABCC5 NRP1 SCFD2 PICALM PARD3B NHP2 TASP1 EBP DYNLL2 PELO CD81 HMGA2 TLR8 MTCL1 AP3S1 PTPN12 STAU2
Column: NIHMS864886-supplement-5.xlsx-Sheet1-Unnamed_179

Genes (27): EGFL7 HNRNPH1 SPINT1 OGFRL1 DSCC1 CD82 GAB3 ABCB10 SIRPB1 CADM1 VMP1 NSUN2 MRPL52 OR2F2 TAOK3 PRKCB DCAF4 LIN54 UAP1 ARNT GNS TULP3 LGALS1 RNF4 TIMM17B SNRNP70 UBE2C
Column: NIHMS864886-supplement-5.xlsx-Sheet1-Unnamed_180

Genes (23): TSC22D1 CBX5 CD86 ORC1 RORA G0S2 STAU2 DCTN6 SLC2A8 WSB1 BCOR KLHL11 TDRD7 PDE6D NCBP2 MGAT4A IL10RB MTAP NUDT5 GPBP1L1 GNS CPT1A DYNC1LI2
Column: NIHMS864886-supplement-5.xlsx-Sheet1-Unnamed_181

Genes (25): MYH11 HCFC2 ADAM9 SERPINB1 SALL2 OSGIN2 IL15 CST7 IL17RB SLC12A5 ADA2 CD96 CD14 NUP37 USP9X STRAP QTRT1 IL13RA1 GBP4 DEPDC1 PLAAT3 CLK1 GNS MYLIP TMED5
Column: NIHMS864886-supplement-5.xlsx-Sheet1-Unnamed_182

Genes (22): TLR2 IL15 PHF14 HNF4A DOK3 AHNAK IL7 PPBP IL17RB TSPOAP1 DET1 OAT ATP6V0E1 CD99L2 P2RX5 SLC68A1 RAB38 TARDBP FGF11 PDE3A VPS37A GSTM2
Column: NIHMS864886-supplement-5.xlsx-Sheet1-Unnamed_183

Genes (25): RECK SLC45A3 TRA2B RLF CAMK2D TMEM186 OXCT1 PVR AFDN PPIL4 KIF20B DEXI GPNMB CHD2 PALB2 PHF10 RMND5B THAP1 PDIA6 AS3MT ZNF749 CYRIA ING3 CDC42SE1 NEDD9
Column: NIHMS864886-supplement-5.xlsx-Sheet1-Unnamed_184

Genes (26): TRAF4 ESRP2 IQGAP1 RSRP1 PA2G4 CFD PLK4 ACAP2 CXCR4 ADRA1D NEMF TMEM69 KIF16B PASK GPNMB KLK8 PPRC1 CDC42SE2 INTS6L UBE3C TRAF5 CD72 PLEKHO1 RORA CD33 FN1
Column: NIHMS864886-supplement-5.xlsx-Sheet1-Unnamed_185

Genes (24): CALU POLR1E DHFR TXNL1 BRWD1 GPR18 MRAS ACBD5 IKZF2 FGF6 TRIM28 AKAP12 ITGAE MYADM PSMG2 RUNX2 CDCP1 HSPB1 ST14 FXYD5 PHLDA1 TNFAIP2 TSPAN3 GUCY2C
Column: NIHMS864886-supplement-5.xlsx-Sheet1-Unnamed_186

Genes (21): ANKHD1 PILRA ITGAV GPR35 RGL1 AKAP12 CDKN1C PSMG2 TRIO NANOG PLAUR IL16 DCT BIRC5 BST1 IQGAP1 DHFR2 PCNA XRN2 SHANK3 TSR1
Column: NIHMS864886-supplement-5.xlsx-Sheet1-Unnamed_187

Genes (27): PFDN2 CDKN2D ZNF367 TRIM37 XYLB HSD17B11 AK4 WDR1 ITGB5 SLCO3A1 IL1RN GMFG GET3 DOP1A CEP83 ABLIM1 CXCL5 GPX7 CLK1 LAMP3 GPR65 RPN1 CPEB4 PLAA BEND3 ANKFY1 USP10
Column: NIHMS864886-supplement-5.xlsx-Sheet1-Unnamed_188

Genes (24): CENPT KMT2C JAG2 ZNF275 DHX8 TSPAN14 SCFD1 PHB1 TTC9 GRB10 CEBPB NOCT SNX14 TRIM45 POLR1G TSC22D1 PRCC PLK1 FOXO3 PELI1 GRK6 YARS2 YWHAE NANS
Column: NIHMS864886-supplement-5.xlsx-Sheet1-Unnamed_189

Genes (23): MPPED2 DLST DKC1 ARAP1 JMJD1C RPGR PITRM1 SFXN4 ARPC5 ACVR1B TTC4 STIL UNC13B POLA2 BOLA2 LIN7C TSPAN5 ZYX MEP1B PLXNC1 COQ3 GRN KIAA0513
Column: NIHMS864886-supplement-5.xlsx-Sheet1-Unnamed_190

Genes (18): POLA2 DGKG NFKBIA FAHD1 TBXAS1 CEP68 HERC2 RUNX3 GRN TMX4 ANAPC1 TSPAN5 MNDA ATP5PO GLUL JDP2 POLM SLC25A36
Column: NIHMS864886-supplement-5.xlsx-Sheet1-Unnamed_191

Genes (23): ZNF273 ZIK1 CD274 BRWD1 HACD1 POLDIP2 CAMK1D MFHAS1 TXNRD1 PTGS2 PPP1R12B HDAC9 SEC23B CHKB BCL11A PFN4 HMG20B SPTB AP3M2 CD82 CNN3 HBD TSN
Column: NIHMS864886-supplement-5.xlsx-Sheet1-Unnamed_192

Genes (22): PARD3B ZBTB44 GDA HAAO SLC12A2 CHM POLE3 BACE1 PAIP1 ASCC2 GUSB TCF12 LRP1 MCOLN2 BCL2L11 PPP3CC ITGA6 KLF5 PLEKHH2 HMGA2 PDE7A GJB3
Column: NIHMS864886-supplement-5.xlsx-Sheet1-Unnamed_193

Genes (21): MEF2C EED HCFC1R1 UBQLN4 RAN PRDM1 ABCC2 POLR2L RBP4 SAT1 LAPTM4B CHRNB1 SAMD1 SEC61G CCND2 MBTD1 CSGALNACT2 SLC11A1 DLGAP5 CAPN2 SLC25A17
Column: NIHMS864886-supplement-5.xlsx-Sheet1-Unnamed_194

Genes (18): CENATAC TRIOBP UTP4 TIAM2 LAPTM5 PRKG2 SAMSN1 NIPA1 HCK ESRP1 LGALS2 HACD3 CHST7 RAB27A KIF21A GBP2 POLR3K USP14
Column: NIHMS864886-supplement-5.xlsx-Sheet1-Unnamed_195

Genes (22): CCDC88C DMTF1 BUB1B PPAT TARS1 SYNE2 DST GTPBP3 BASP1 PRMT7 LASP1 UTP11 RTN1 CIC NIN HACD1 HCK NTF4 NR2C2 CDKN3 TRIM36 YME1L1
Column: NIHMS864886-supplement-5.xlsx-Sheet1-Unnamed_196

Genes (20): PPIH PARPBP CSTA ASCC3 PPT2 WLS TINAGL1 CPT1A COTL1 PRTN3 ABL2 UTP18 CES5A ATP6AP2 INSL6 HERC4 DMXL2 CISH MANEAL EGLN3
Column: NIHMS864886-supplement-5.xlsx-Sheet1-Unnamed_197

Genes (22): GPRC5B DLAT LCP1 RASA2 INPP4B UBE2E3 EIF3E PFKFB3 CD74 PARP8 TMOD2 YPEL3 KLF2 PPP1R14B KCNH2 SEC23IP TIGD6 PRUNE1 DNA2 HERPUD2 VKORC1 CLCF1
Column: NIHMS864886-supplement-5.xlsx-Sheet1-Unnamed_198

Genes (22): SOAT1 GORASP1 PUM3 LGALS8 SCIN DYSF PPRC1 HMG20A DNAH11 SLITRK6 LAMP2 TFRC LCP2 TJP1 WDR36 CLCN3 E2F7 PTGER3 SLC71A1 ZEB2 RIN2 KDM2B
Column: NIHMS864886-supplement-5.xlsx-Sheet1-Unnamed_199

Genes (23): CLOCK SLC66A2 SKIC8 STX18 RNF138 PGAP1 PRNP AKAP10 ZBTB20 PSME3 CDCA3 SREK1 MYBBP1A RAD51 ADCY9 CLIP1 INSR SCAMP5 DNAJA1 TPD52 LMO2 LGALS1 PTK2
Column: NIHMS864886-supplement-5.xlsx-Sheet1-Unnamed_200

Genes (22): CEBPA SNRPE PPP3CA REST PIGH XPOT TLR5 GSTA4 MSH3 CLK1 ISOC1 PKN3 PAWR DNAJB1 ATP6V0C IL17RA MAP3K1 TRPM7 NCF2 PLEKHG2 GK PTGES2
Column: NIHMS864886-supplement-5.xlsx-Sheet1-Unnamed_201

Genes (20): SLC1A1 XRCC6 LAMP1 S100A6 LRRFIP2 CIBAR1 TCF7L2 PTPN14 UGDH CLK3 EXOC6 SBF2 DNAJB4 PARP3 POFUT4 RNASE2 ACSS2 SPAG8 CD38 MRPL36
Column: NIHMS864886-supplement-5.xlsx-Sheet1-Unnamed_202

Genes (23): DNAJB6 H2AC25 ATP2B1 TAF4B CLN3 DNAJB11 CHML PLAUR EGLN3 MAP3K8 PUS1 NARS1 SERTAD2 GNE SLC2A14 BLMH RRAD LMO2 VCAN LST1 CCDC112 PTGR2 C1GALT1C1
Column: NIHMS864886-supplement-5.xlsx-Sheet1-Unnamed_203

Genes (17): REEP5 LUC7L2 MYLK FHL1 SLC2A3 ERGIC2 PDLIM1 CMTM6 DNAJB9 SAXO6 MGST2 TXNDC16 RRM2 TSPAN4 CAMK1D RNF19B RNF13
Column: NIHMS864886-supplement-5.xlsx-Sheet1-Unnamed_204

Genes (18): CMTM8 FOXN2 S100A12 COQ5 LYL1 INPPL1 DGKQ FGD2 DPEP2 DNAJC3 IFNAR1 PWP2 SLC35D1 ZFR AHNAK TBX3 LDLR BTAF1
Column: NIHMS864886-supplement-5.xlsx-Sheet1-Unnamed_205

Genes (20): NCOR2 ADD3 FKBP2 TAF1D IFNAR2 SIGLEC1 MS4A6A AHCYL1 ALDH18A1 CEP135 MAP3K1 MMP14 DNAJC6 ACTR2 DDOST NAPSA ZNF667 CNOT6L RPL38 S100A8
Column: NIHMS864886-supplement-5.xlsx-Sheet1-Unnamed_206

Genes (18): ACOX1 UBAP2 MAP3K3 DONSON ASAP1 PIAS1 QTRT1 KIF2A S100A9 COL4A1 IFNAR2 DOK2 CCDC78 AGT DMXL2 CTSS PDHA1 AUH
Column: NIHMS864886-supplement-5.xlsx-Sheet1-Unnamed_207

Genes (19): COL4A2 EXOSC8 ABCB7 PTPRD ZDHHC23 MARVELD2 CDCP1 ADGRE1 MAGED1 IFT122 ADGRF1 DR1 TMEM167A RNASE4 TYROBP S100P ALDH2 WDR20 MAP7D1
Column: NIHMS864886-supplement-5.xlsx-Sheet1-Unnamed_208

Genes (21): SLC6A15 IKZF1 TPD52 CCL2 RBBP8 RCAN1 IL6ST STK17B TRMT10A SAC3D1 PHLDA1 NPL MAST3 PCP4L1 RANGRF KAT6B FCN1 COL5A1 SMC2 NXN PXYLP1
Column: NIHMS864886-supplement-5.xlsx-Sheet1-Unnamed_209

Genes (20): RBM14 NDFIP2 FOXO3 IL13RA1 WAPL WBP1 SAMHD1 ENTPD1 GOLGA2 MDM2 CDK6 ATP5MC1 DSP WIPI2 FGL2 PIGN IFI27 COMMD1 PHLDA1 STAU2
Column: NIHMS864886-supplement-5.xlsx-Sheet1-Unnamed_210

Genes (20): FLI1 TSPAN8 SCNN1A IL13RA1 MAP2K4 SSX2IP NLRP3 CACNA2D3 MBOAT1 EIF5A2 PHLDA1 WDR12 WAPL RFC4 MEF2C ANGEL1 RALBP1 DTL COMT IL17RB
Column: NIHMS864886-supplement-5.xlsx-Sheet1-Unnamed_211

Genes (22): IL13RA1 SCNN1G IL2RG NAGK CTSW PHF1 CORO1A TNFRSF12A THOC2 TGFBI DUSP4 ZWILCH MRPS18C USP18 RPL14 CDCA4 HNF4G TMEM200B NUCKS1 TMEM62 NOL11 MEIS1
Column: NIHMS864886-supplement-5.xlsx-Sheet1-Unnamed_212

Genes (22): ARHGAP8 SECTM1 RABEP1 COX7A2L CDCP1 SBF2 DYNC1LI2 RRS1 IL6ST EPSTI1 CCL4 MRTFA AGL SESN1 ASXL1 PAFAH1B2 INSR SFMBT1 CD36 SMC4 MYNN ASS1
Column: NIHMS864886-supplement-5.xlsx-Sheet1-Unnamed_213

Genes (18): ETF1 GABBR2 DYNLL1 TTC8 PAQR7 SAP30 CREBBP CREB3 DPP4 RPL41 FCHO2 INPP5D VENTX RFX1 SERGEF PALMD PCYOX1 MTAP
Column: NIHMS864886-supplement-5.xlsx-Sheet1-Unnamed_214

Genes (19): CREBBP SCARB1 DZIP3 PLSCR1 DNM1L NCAPG2 OCRL EGLN3 SERPINA1 MTDH PLD1 MED14 GYPE GDPD3 SSH3 TRIM47 IQGAP1 AQP9 CC2D1A
Column: NIHMS864886-supplement-5.xlsx-Sheet1-Unnamed_215

Genes (17): SEMA4C BPI HOOK1 SDAD1 HACE1 RACGAP1 TOPBP1 E2F1 IRF5 EPS8L1 MXD4 SHCBP1 ATOX1 CALCRL ZNF84 POLH CRIM1
Column: NIHMS864886-supplement-5.xlsx-Sheet1-Unnamed_216

Genes (16): RBL2 NHERF4 DROSHA PHACTR4 TRIP13 FOXQ1 CUL1 ARHGAP21 CKAP4 ABLIM1 ST6GALNAC4 SIRPA CAST E2F2 CRISPLD1 MYADM
Column: NIHMS864886-supplement-5.xlsx-Sheet1-Unnamed_217

Genes (19): SLC11A1 KPNA4 FLRT3 RANBP2 MYLIP SCO2 LYPD6 HMOX2 CPT1A ECSIT LMBRD2 APOBEC3G E2F5 TSLP CRLF3 FRMD6 GSTM1 CLTC SRSF7
Column: NIHMS864886-supplement-5.xlsx-Sheet1-Unnamed_218

Genes (17): SLC15A3 COL4A2 ECHS1 E2F8 DDIT4 GMPPA GLTP DSE ARPC3 MTMR2 OTOS SLC26A3 SLC16A1 ANKRD13C OGT MYLK GPR27
Column: NIHMS864886-supplement-5.xlsx-Sheet1-Unnamed_219

Genes (18): VPREB3 KRAS SLC16A6 TLCD1 RGS10 SLC19A1 ITGB5 EHBP1 EBI3 TMEM37 GRIA3 FKBP15 CRYBB3 MBOAT2 NPL GRHL2 MYO1G SRSF1
Column: NIHMS864886-supplement-5.xlsx-Sheet1-Unnamed_220

Genes (17): SLC24A3 CUL2 SLC22A4 NAGA IFNGR2 XPO7 IL1R1 ECT2 HPSE SHANK3 KGD4 ENAH ITGB5 CRYZL1 CCND2 SNX14 EFTUD2
Column: NIHMS864886-supplement-5.xlsx-Sheet1-Unnamed_221

Genes (20): CLCF1 TFEC SLC7A5 XRN1 TNFSF14 GRAMD2B EFHC1 VNN1 SMARCA1 ITGB5 NDEL1 TSC22D3 DIP2B ZDHHC14 CSAD PEA15 E2F7 GMFB SLC6A6 MAPK6
Column: NIHMS864886-supplement-5.xlsx-Sheet1-Unnamed_222

Genes (17): DDX19B SLC30A4 CSNK1D RSAD2 KLHL41 NFKB1 ANKRD36B GLTP SEPHS2 SMC1A MEGF9 MCM9 CLEC10A CD47 HSPA4L FCHO2 RUNX2
Column: NIHMS864886-supplement-5.xlsx-Sheet1-Unnamed_223

Genes (13): KIF2A TMED9 KCNH3 CD72 SMPD3 SMC2 KAT6A NR5A1 FUBP1 ZBED2 SMC4 RAB21 ACAD9
Column: NIHMS864886-supplement-5.xlsx-Sheet1-Unnamed_224

Genes (17): SRM TGS1 WARS1 TBL1XR1 NRK MX1 SPATA6 ADAMTS5 SAR1B LST1 EIF4EBP2 PTGER4 ATAD2 KIF3B LPIN2 USP24 ESCO1
Column: NIHMS864886-supplement-5.xlsx-Sheet1-Unnamed_225

Genes (20): AP1S2 STX11 CEP295 SLC33A1 OPRL1 LRAT SLC12A7 NPEPPS CD2AP ST6GAL1 EMP3 KIF3B CDKN1C GMDS CTNNB1 TM4SF20 ARAP2 MTURN SELENOP ZNRD2
Column: NIHMS864886-supplement-5.xlsx-Sheet1-Unnamed_226

Genes (18): TGFB2 RTN4R UTP4 KLF13 OSBPL9 ELP3 ATRX TNFAIP1 ARMCX2 CROT CTSF EDEM1 SLC27A6 PTGER3 WDFY3 COL25A1 CENPE PAPSS2
Column: NIHMS864886-supplement-5.xlsx-Sheet1-Unnamed_227

Genes (17): SPCS3 P2RX1 EPS15 AQP9 FRYL TFPI BMAL2 CCT6A CTSL APOB KLF3 EXOG CASP12 SMC2 MAP1LC3B TEP1 F11R
Column: NIHMS864886-supplement-5.xlsx-Sheet1-Unnamed_228

Genes (15): ASF1A CTSS ZZZ3 TFRC GPR137B PADI4 TEX14 WDR36 ESCO2 TRIB1 FRMD6 NCKIPSD KLF3 CEP78 DHX29
Column: NIHMS864886-supplement-5.xlsx-Sheet1-Unnamed_229

Genes (19): TLE2 ANGPTL4 UGT8 FBXO45 THOP1 POLR3K KLF3 MSH2 ANKRD46 ESPL1 NF1 THOC5 SLC15A3 PIM1 CTSW MTMR9 SPOP MGA CCL24
Column: NIHMS864886-supplement-5.xlsx-Sheet1-Unnamed_230

Genes (16): CELF2 GTPBP2 RCBTB1 PBX2 ACAA2 COPS7B PTPN2 SIX5 UTRN TIMELESS ANKRD28 CTSZ TLR2 SH3RF2 EXO1 ARHGEF3
Column: NIHMS864886-supplement-5.xlsx-Sheet1-Unnamed_231

Genes (19): ULBP2 TRAF3IP2 NUDCD2 MGAT1 CUX1 TAGLN3 TMEM161A RSRC2 EXOSC9 OSBPL9 JPH1 PBX3 TIMM10 IPO7 DST SLC25A36 PPIL2 TLE2 COL16A1
Column: NIHMS864886-supplement-5.xlsx-Sheet1-Unnamed_232

Genes (20): TIMM13 MAP2K5 GKAP1 SPRY4 PBXIP1 MAG GDF3 ADAM17 IFNGR1 CCDC171 CENPC CXXC5 GABARAPL1 TOMM22 MSMO1 CD99L2 LARP4B TMEM53 EZH2 DNM1L
Column: NIHMS864886-supplement-5.xlsx-Sheet1-Unnamed_233

Genes (20): ZMPSTE24 ICAM1 EPB41L3 TIMM50 CYB5A BRD2 KAT2B IGDCC4 FLT3 ZNF367 GDF15 H3C11 ERLIN1 TNFAIP6 TOP2B TOMM40 FADD PRIMPOL JAKMIP2 LCN2
Column: NIHMS864886-supplement-5.xlsx-Sheet1-Unnamed_234

Genes (19): BAZ2B HOXA10 LSP1 FRRS1 RPIA SINHCAF IL18BP CKS2 ELK3 SMAD1 PDSS1 ARHGEF10L LEPROT TMT1A PCP4L1 CKS1B STRN3 TNS1 CENPF
Column: NIHMS864886-supplement-5.xlsx-Sheet1-Unnamed_235

Genes (17): CACNB2 TOP2A CPLX1 DUSP16 CD48 AHI1 TRAP1 KDM7A CEPT1 PIMREG MOB1A XRN2 PPP2R5C SBK1 PTGS1 TPPP PDE1B
Column: NIHMS864886-supplement-5.xlsx-Sheet1-Unnamed_236

Genes (17): TUBA8 GNG11 UBE2A DOCK1 SLC2A3 CTR9 TRIM37 TPI1 CYP2S1 PTPRE PDE3A GAB2 SMIM43 PLA2G12A NDFIP1 SIRT3 RUMY1
Column: NIHMS864886-supplement-5.xlsx-Sheet1-Unnamed_237

Genes (17): FANCA SBF1 EXTL3 LITAF ERP29 TXNL1 RFC4 ZEB2 CLCN3 TNS4 PDLIM2 TRA MFGE8 CISH SIX5 SLC16A6 SELENOP
Column: NIHMS864886-supplement-5.xlsx-Sheet1-Unnamed_238

Genes (16): CYP7B1 TUBB2B LMO4 GLRX3 FCGR2B PELI1 CDV3 FANCD2 ALG6 NRK ITPRID2 MICU2 DERL2 PIK3C2A SYTL1 HPSE
Column: NIHMS864886-supplement-5.xlsx-Sheet1-Unnamed_239

Genes (15): SESN2 TYMP FANCG MTERF3 IL2RG NCKAP1 PARP12 WNT5A HNRNPAB SACM1L PHF19 ANGPT1 STEAP4 TMEM135 USP24
Column: NIHMS864886-supplement-5.xlsx-Sheet1-Unnamed_240

Genes (19): LYAR CENPO ID2 SF3B3 LITAF CLCN3 TYMS BRI3BP COPA AP3S1 FBXL20 DAG1 UROS SERPINB9 PHIP SESN2 SLC4A4 GSTM1 PLXND1
Column: NIHMS864886-supplement-5.xlsx-Sheet1-Unnamed_241

Genes (19): PRIM1 STK17B CFAP251 ZNF26 SMARCD3 RAVER2 PARP9 USP24 PHKA1 ENG FEM1B PIGX LARP4B DOLPP1 BPNT1 LIN9 NFKBIZ UBE3B GGPS1
Column: NIHMS864886-supplement-5.xlsx-Sheet1-Unnamed_242

Genes (13): CLASP2 PNPLA8 UXT FRYL FEN1 ABHD8 TMEM67 ARAP3 PHYH HMGA1 SMURF2 USP46 AGK
Column: NIHMS864886-supplement-5.xlsx-Sheet1-Unnamed_243

Genes (17): PLEKHA5 GPAM SLC41A1 WDR36 RNF125 ANGPTL4 ADGRG1 VAMP1 RTN3 TMEM43 PIK3C2A FGA SH2B3 ECHDC1 HECTD1 RAB2B MMP2
Column: NIHMS864886-supplement-5.xlsx-Sheet1-Unnamed_244

Genes (17): TIA1 WDR4 CD274 PRRC2C HIP1R ANKRD18B GRN TRPM7 PLXDC2 ADD1 FLAD1 HTRA2 SLC19A2 CARMIL1 PRPF39 FBN2 VCAN
Column: NIHMS864886-supplement-5.xlsx-Sheet1-Unnamed_245

Genes (18): HNMT KIF3C PGLS ZDHHC14 TAF9 PHKA2 GKAP1 STAU2 DLL1 PITPNM1 VDR RNF13 ACBD5 SLC25A24 NCOA3 CYTIP BUB3 DNAJC12
Column: NIHMS864886-supplement-5.xlsx-Sheet1-Unnamed_246

Genes (16): GPAT3 ZNF106 DIS3L PLAGL2 JMJD1C VSIG4 FAT1 CD52 ARL3 AP2A2 LSM5 BET1 HPSE MYH13 CTSG TUBGCP5
Column: NIHMS864886-supplement-5.xlsx-Sheet1-Unnamed_247

Genes (18): ESD TALDO1 PTPN18 DAB2IP YES1 LRPAP1 TSC22D1 ETFB RAPH1 RASEF PLCG2 EPS8 VAPA CSTF2T CENPQ UBE2D1 PYGL HIBCH
Column: NIHMS864886-supplement-5.xlsx-Sheet1-Unnamed_248

Genes (17): UBE2K USP14 METTL21A PARP16 LRRC8B DAG1 ALOX5AP ZFY ZNF568 GTF2I SNX16 PLD3 KIF23 PATJ LRRFIP1 TPK1 RAPH1
Column: NIHMS864886-supplement-5.xlsx-Sheet1-Unnamed_249

Genes (17): PDLIM5 ZNF518A CCDC88A STAT4 PLEKHA2 LSP1 TM9SF3 HEG1 SPI1 LMAN1 CRYZ DAPP1 TSPAN3 SPCS1 HMGA1 ATAD2 TBX3
Column: NIHMS864886-supplement-5.xlsx-Sheet1-Unnamed_250

Genes (16): IRF8 CUBN ITPRIP LTF TIPRL TLR4 PBRM1 TRIM52 MS4A3 DBNDD2 B4GALT6 CD68 ZNF589 POSTN TRPC6 SERTAD2
Column: NIHMS864886-supplement-5.xlsx-Sheet1-Unnamed_251

Genes (17): PPFIBP2 ZWINT USP10 CERS5 SLC4A7 SYNE2 TM9SF2 RFC1 CIBAR1 DCUN1D1 RCBTB2 PDLIM2 B3GNT5 ATF3 TRIP11 SLC16A10 RECQL
Column: NIHMS864886-supplement-5.xlsx-Sheet1-Unnamed_252

Genes (13): SDSL SECTM1 LCOR DDX17 MAGEH1 RHOT1 KCTD9 PPP2R5C DYRK2 SORL1 GLCCI1 SLC35G1 GNA12
Column: NIHMS864886-supplement-5.xlsx-Sheet1-Unnamed_253

Genes (16): ELF2 FUBP1 DAPP1 KCTD6 RPS3 EHF PAIP2B DDX4 BTG1 TCIRG1 CSNK1E HUWE1 MAF1 CD96 IL1R1 PPP3CA
Column: NIHMS864886-supplement-5.xlsx-Sheet1-Unnamed_254

Genes (17): CAST ARRB2 POMP RPS6 MALT1 CDC37L1 IQGAP2 ZFAND5 DDX5 ATM ATP10A USP9X CREB3L2 VANGL2 DHX40 PTGS1 ITGA6
Column: NIHMS864886-supplement-5.xlsx-Sheet1-Unnamed_255

Paper: PMC5508533 (part 3 of 3)
